Source: Rummagene, which extracts columns of genes from supplementary tables. Genes are given as human symbols even where the study used another organism, and not in the table's order.

Genes (14): RPS15 RPS26 RPS19 RPS20 RPS25 RPS23 RPS17 RPS18 RPS21 PSMD1 RPS13 RPS24 RPS5 RPS16
Column: 12938_2018_Article_460.nxml--Subjects
Caption: The RMSD of each subject is listed in Table **2**  Root mean square difference (RMSD) results for all clinical subjectsS19S20S21S22S23S24S25S26

Genes (7): RPS20 RPS24 RPS26 RPS19 RPS25 RPS23 RPS21
Column: 12938_2018_Article_460.nxml--Unnamed_6
Caption: The RMSD of each subject is listed in Table **2**  Root mean square difference (RMSD) results for all clinical subjectsS19S20S21S22S23S24S25S26

Paper: PMC5828485
